Gene lists read by software from the paper's tables and supplementary files (Rummagene). Names were converted to human gene symbols, whatever the organism studied; row order is not kept.

Genes (16): SLC25A32, SLC25A18, SLC25A41, SLC25A12, SLC25A11, SLC25A22, SLC25A29, SLC25A26, SFXN1, SLC25A1, SLC25A10, SLC25A38, SLC25A13, SLC25A20, SLC25A2, SLC25A15
Column: v1.xml-Table_1-Mitochondrialtransporter

Paper: PMC7758675
